Gene lists read by software from the paper's tables and supplementary files (Rummagene). Names were converted to human gene symbols, whatever the organism studied; row order is not kept.

Genes (2361): A2ML1, A4GALT, AAAS, AAMDC, AARS2, AARSD1, AASDH, ABAT, ABCA10, ABCA2, ABCA3, ABCA7, ABCC11, ABCC4, ABCC5, ABCC6, ABCD4, ABHD1, ABHD10, ABHD11, ABHD14A, ABHD17A, ABR, ABT1, ACACA, ACACB, ACAD9, ACADS, ACAN, ACAT2, ACER1, ACIN1, ACO2, ACOT4, ACP2, ACP4, ACSF3, ACSL1, ACTL7A, ACTL7B, ACTL8, ACTMAP, ACTN1, ACTRT2, ACVR1, ADA2, ADAM11, ADAM15, ADAM32, ADAMTS10, ADAMTS17, ADAMTS2, ADAMTS4, ADAMTS7, ADAMTS8, ADAMTSL3, ADARB1, ADCK2, ADCK5, ADCY10, ADCY6, ADCY7, ADCY9, ADGRA1, ADGRB1, ADGRB2, ADGRD1, ADGRE1, ADGRE2, ADGRE3, ADGRF3, ADGRG1, ADGRG4, ADGRV1, ADNP2, ADRB2, ADRM1, ADSS1, AEN, AFP, AGAP2, AGFG2, AGMAT, AGPAT5, AGT, AGXT, AHDC1, AHNAK2, AHSG, AIF1L, AIP, AIRE, AKAP12, AKAP13, AKAP5, AKAP6, AKNA, ALDH16A1, ALDH3A1, ALDH3B2, ALDH4A1, ALG1, ALMS1, ALOX15B, ALPK2, ALPL, ALPP, AMACR, AMH, AMPD2, AMZ1, ANAPC2, ANGEL2, ANK1, ANK2, ANKK1, ANKLE1, ANKLE2, ANKMY1, ANKRD27, ANKRD30B, ANKRD33, ANKRD35, ANKRD52, ANKRD53, ANKRD6, ANKS1B, ANLN, ANO1, ANO7, ANO8, ANXA9, APBA3, APBB3, APC, APCDD1, APOBEC3H, APOBR, APOC3, APOL1, APOL5, AQP7, ARAP1, ARAP3, ARFGAP2, ARFGAP3, ARFRP1, ARHGAP17, ARHGAP23, ARHGAP30, ARHGAP39, ARHGAP45, ARHGEF10, ARHGEF10L, ARHGEF11, ARHGEF15, ARHGEF16, ARHGEF19, ARHGEF26, ARHGEF3, ARHGEF37, ARID3A, ARID3B, ARL10, ARL14, ARL16, ARL5C, ARMC5, ARPC1B, ARPC2, ARSD, ARSH, ARSL, ART1, ART5, ARVCF, ASAP2, ASB2, ASB6, ASNSD1, ASPDH, ASPRV1, ASTL, ATF5, ATF7IP2, ATG2B, ATMIN, ATOSB, ATP12A, ATP13A2, ATP2A3, ATP2B1, ATP2C2, ATP6V0A2, ATP6V0A4, ATP6V1B1, ATP8B2, ATXN1L, AURKC, AXIN1, AXL, AZU1, B3GLCT, B3GNT3, B3GNT4, B3GNT8, B4GALNT2, B4GALNT4, B4GALT3, BABAM1, BAG3, BANP, BBOF1, BBS4, BCAM, BCL2A1, BCOR, BCR, BDP1, BEGAIN, BEND5, BEST1, BFSP2, BGN, BICRA, BIRC5, BLK, BLNK, BOC, BPI, BPIFB4, BRAT1, BRCA2, BRDT, BSG, BSN, BST2, BTBD8, C10orf67, C11orf42, C11orf68, C12orf43, C17orf58, C18orf21, C19orf53, C19orf73, C1GALT1C1, C1QA, C1QC, C1orf159, C1orf174, C21orf58, C2CD2, C3, C3orf18, C4orf50, C5AR1, C5orf47, C6orf141, C8G, C8orf48, C9orf50, CA14, CA6, CABLES2, CACNA1A, CACNA1B, CACNA1D, CACNA1E, CACNA1G, CACNA1H, CACNA1I, CACNA1S, CACNB3, CADM3, CALCA, CALML5, CAMK2B, CAND2, CAPN14, CAPN15, CARD9, CARS2, CASKIN2, CASP10, CASQ2, CASZ1, CATIP, CATSPER1, CBFA2T2, CBR1, CBR3, CBY3, CCDC102A, CCDC106, CCDC107, CCDC110, CCDC116, CCDC124, CCDC136, CCDC137, CCDC154, CCDC157, CCDC17, CCDC170, CCDC171, CCDC18, CCDC183, CCDC30, CCDC40, CCDC51, CCDC57, CCDC6, CCDC61, CCDC63, CCDC66, CCDC88B, CCDC88C, CCDC9, CCDC91, CCKAR, CCL25, CCM2, CCNT2, CCP110, CCT5, CCT6B, CCT8L2, CD151, CD2, CD276, CD300C, CD300E, CD300LF, CD300LG, CD6, CD82, CD8B, CD93, CDC123, CDC27, CDC42BPG, CDCP1, CDCP2, CDH15, CDH23, CDH24, CDH3, CDH4, CDH6, CDHR1, CDHR2, CDHR4, CDHR5, CDK12, CDK13, CDK5RAP1, CDPF1, CDT1, CEACAM16, CEACAM18, CELA3A, CELSR1, CELSR2, CEMIP, CENPF, CEP126, CEP128, CEP164, CEP250, CEP295, CEP350, CEP55, CEP72, CEP85, CERCAM, CERS5, CFAP46, CFAP69, CFAP77, CFHR3, CFHR5, CGNL1, CHAF1A, CHAT, CHCHD10, CHD1, CHDH, CHGA, CHGB, CHID1, CHPF, CHRNB1, CHST5, CHTF18, CIB2, CIBAR2, CIDEA, CIDEC, CIITA, CILP, CILP2, CIMIP2C, CIMIP6, CINP, CIROZ, CITED1, CKAP2, CKB, CKM, CLCN7, CLDN10, CLDN24, CLEC10A, CLEC1A, CLEC3B, CLEC4A, CLIP1, CLMP, CLPTM1, CMKLR2, CNN2, CNNM1, CNNM2, CNOT6, CNPPD1, CNR2, CNTRL, CNTROB, COASY, COG4, COG6, COL15A1, COL17A1, COL18A1, COL20A1, COL24A1, COL26A1, COL27A1, COL2A1, COL4A2, COL5A3, COL6A2, COL6A3, COL6A5, COL7A1, COL9A3, COLEC12, COMT, COPS7A, COQ5, CORT, CPA1, CPA4, CPAMD8, CPEB3, CPNE5, CPOX, CPPED1, CPSF4, CPSF7, CPXM2, CRABP1, CRACD, CRB2, CRB3, CRISPLD2, CRNKL1, CROCC, CRTAM, CRTC3, CRY2, CRYBB3, CRYBG3, CRYGB, CRYGD, CSF1, CSF3, CSPG4, CSRNP1, CST2, CST3, CSTPP1, CTC1, CTDP1, CTDSP1, CTIF, CTSB, CTSF, CTSH, CTU2, CUEDC1, CUX1, CUX2, CWH43, CXCL16, CXXC1, CXorf58, CYBA, CYBC1, CYBRD1, CYFIP1, CYP11B2, CYP1A2, CYP20A1, CYP2A6, CYP2D6, CYP2D7, CYP4V2, CYSLTR1, CYTH3, DAAM1, DCANP1, DCHS2, DCPS, DDB2, DDI1, DDX51, DDX56, DDX60L, DEF6, DENND1A, DENND1C, DENND2A, DENND4C, DEPDC5, DEPTOR, DEUP1, DFFB, DGCR6, DGCR6L, DGKE, DGLUCY, DHCR7, DHDH, DHX34, DHX37, DIDO1, DIP2C, DKK1, DLC1, DLG5, DLX2, DMAC2, DMBX1, DMKN, DMRTB1, DMXL2, DNAAF1, DNAAF2, DNAAF4, DNAAF5, DNAAF8, DNAH11, DNAH12, DNAH14, DNAH17, DNAH3, DNAH9, DNAI2, DNAI7, DNAJA1, DNAJB5, DNAJC11, DNAJC30, DNAJC6, DNHD1, DNM1, DNMT1, DNPEP, DOC2B, DOCK1, DOCK5, DOCK6, DOP1B, DPP7, DPYSL4, DRAXIN, DRC2, DRC4, DRC7, DRD3, DSEL, DSPP, DST, DTL, DTX3L, DUSP5, DVL1, DYDC2, DYNC2H1, DYNC2I1, DYNC2I2, DYSF, EARS2, EBF2, EBLN2, ECE2, ECHDC3, EDA2R, EDAR, EDDM3A, EEF1D, EEF2KMT, EEIG1, EFCAB13, EFCC1, EFR3B, EHBP1L1, EHD1, EHD2, EIF3G, EIF4G1, ELAPOR1, ELAVL3, ELFN2, ELOA, ELSPBP1, EMILIN1, EMILIN2, EN2, ENOSF1, ENPP3, ENPP7, ENTR1, ENTREP2, EP400, EPB41L4B, EPCAM, EPHA1, EPHA10, EPHA2, EPHB2, EPHB4, EPN2, EPN3, EPPK1, EPX, ERI2, ESPL1, ESYT2, ETAA1, ETFB, ETV7, EVC, EVI5L, EVPL, EXD1, EXD3, EXO1, EXOC3, EXOC3L1, EXOC3L2, EXOC4, EXOSC2, F10, F2, F2RL1, FA2H, FAAP100, FAAP24, FABP6, FAM131C, FAM13B, FAM149A, FAM151A, FAM161B, FAM170B, FAM180B, FAM181A, FAM186B, FAM187B, FAM193B, FAM20A, FANCE, FANCI, FARP2, FASN, FASTKD5, FAT3, FBLIM1, FBLN2, FBN3, FBRSL1, FBXL18, FBXO16, FBXO17, FBXO44, FCAR, FCGBP, FCHO1, FCHSD1, FCRLA, FDX2, FERMT1, FES, FETUB, FFAR1, FGF18, FGF21, FGFBP2, FGFR3, FHAD1, FHOD3, FIRRM, FKTN, FLRT1, FLT3LG, FLT4, FLVCR1, FLYWCH1, FMN2, FN3K, FNDC1, FNDC11, FNDC8, FOXA1, FOXK1, FOXRED2, FREM2, FREM3, FRMD1, FRRS1, FRS2, FSCB, FSD1, FSIP2, FUT3, FUT7, GAA, GABRD, GAK, GAL3ST3, GALNT17, GALNT18, GALNT8, GALNT9, GALR1, GAREM2, GARIN1A, GARIN4, GARIN5B, GARRE1, GASK1A, GATA2, GATA5, GATD1, GATD3, GBF1, GCDH, GCGR, GCN1, GDF15, GDPD5, GEMIN4, GEMIN5, GFER, GFM1, GFPT2, GGA2, GGCT, GGH, GGT6, GHSR, GIGYF1, GIMAP2, GIPC1, GIPR, GJA3, GJA4, GJB7, GJD2, GLB1, GLB1L3, GLI2, GLI3, GLIS2, GLTPD2, GLYR1, GMEB2, GMPPA, GNB3, GNG11, GNG8, GNLY, GOLGA3, GOLGA4, GOT2, GP1BA, GP6, GPATCH1, GPC1, GPER1, GPLD1, GPR101, GPR108, GPR142, GPR149, GPR153, GPR162, GPR19, GPR37, GPR85, GPRIN2, GPS1, GRAMD4, GREB1, GRIK4, GRIN1, GRIN3B, GRK4, GRM6, GRM7, GRWD1, GSAP, GSDMA, GSE1, GSTZ1, GSX2, GTF2IRD1, GTPBP2, GTPBP3, GUCA1B, GUCY2D, GUK1, GYG2, GZMA, H6PD, HABP2, HACL2, HAP1, HAPLN3, HAPLN4, HAS3, HASPIN, HCFC1, HDAC10, HEATR1, HEG1, HELB, HEMK2, HEXD, HHAT, HIC2, HID1, HIF3A, HINFP, HIP1R, HIVEP3, HK1, HLA-DQB1, HMBS, HMGCL, HMGN4, HMMR, HNRNPF, HOXA9, HOXB3, HOXC4, HOXD12, HPS1, HS3ST1, HS3ST6, HSBP1L1, HSD3B7, HSP90AB1, HSPB7, HSPG2, HTR1A, HYAL2, HYKK, IBTK, ICAM1, ICAM3, ICOSLG, IDI2, IFIT2, IFNL2, IFT74, IGDCC3, IGDCC4, IGFN1, IGSF1, IGSF10, IGSF5, IGSF9B, IHH, IHO1, IKBKE, IL16, IL17RE, IL17REL, IL1RN, IL33R, IL4R, INCENP, INF2, ING1, INMT, INPP4A, INPP5A, INPP5B, INPP5E, INPP5J, INS-IGF2, INSL4, INSYN1, INTS1, INTS15, INTS6L, INTS9, INVS, IPO7, IQCN, IQGAP2, IQGAP3, IQSEC1, IQSEC3, IRAG1, IRAK1, IRAK2, IRF2BP1, IRF7, IRGQ, ISG15, ISG20, ISM2, ITGA11, ITGA9, ITGAX, ITGB2, ITIH5, ITM2C, ITPR3, ITPRID1, ITPRIPL1, IYD, IZUMO2, JADE2, JAG2, JAKMIP3, JARID2, JMJD4, JMJD7-PLA2G4B, JSRP1, KANK1, KANK3, KANK4, KATNAL2, KATNIP, KCNE4, KCNF1, KCNG4, KCNJ12, KCNJ2, KCNK10, KCNK15, KCNK6, KCNN3, KCNV2, KCTD20, KDELR2, KDM2B, KDM4B, KDM5B, KDM6B, KEAP1, KHDC3L, KHK, KIAA0586, KIAA1217, KIAA1328, KIAA1614, KIAA1671, KIAA1755, KIF17, KIF19, KIF1A, KIF1C, KIF22, KIF25, KIF2B, KIF2C, KIF3C, KIF7, KIFC3, KIRREL3, KLF16, KLF17, KLF2, KLHDC7A, KLHL17, KLHL25, KLHL30, KLHL33, KLHL40, KLHL7, KLK10, KLK14, KLK4, KLK7, KLK9, KNL1, KPNA7, KPTN, KRABD3, KREMEN1, KRI1, KRT12, KRT2, KRT35, KRT37, KRT38, KRT5, KRT71, KRT77, KRT83, KRT84, KRTAP1-4, KRTAP5-10, KRTAP5-4, KRTAP9-1, KSR1, KXD1, KY, KYNU, L1TD1, L3MBTL3, LAD1, LAMA5, LAMB3, LAMC3, LAMP5, LARGE1, LARP6, LASP1, LCN12, LCN15, LCN8, LCT, LDLR, LDLRAP1, LEPROTL1, LGI4, LGMN, LGR6, LHB, LHPP, LIAT1, LILRA4, LILRB3, LIMD1, LIMK2, LINS1, LITAF, LMAN1L, LMBR1, LMF1, LMF2, LMNTD2, LMO2, LMO7, LMTK1, LMTK2, LMX1B, LOC102724197, LONP1, LOXL2, LPAR2, LRFN2, LRG1, LRP1, LRP2, LRP3, LRP5, LRP8, LRPAP1, LRR1, LRRC27, LRRC41, LRRC43, LRRC56, LRRC75A, LRRC8E, LRRIQ4, LRRK1, LRRN1, LRRN2, LRRN4, LRTM3, LSG1, LSM3, LSP1, LSR, LTBP4, LTF, LTK, LXN, LY6D, LY9, LY96, LYNX1, LYPD2, LYPD5, MAB21L4, MACF1, MAD1L1, MAD2L1BP, MADCAM1, MAF1, MAG, MAGEA4, MAGEB18, MAGEC3, MAGIX, MAK16, MAMDC4, MAML1, MAML2, MAML3, MAMLD1, MAN1A1, MAN2B2, MAP10, MAP1A, MAP1B, MAP1LC3B2, MAP2K1, MAP2K2, MAP3K10, MAP3K19, MAP3K4, MAPK11, MAPK15, MAPK8IP3, MAPKBP1, MARCHF2, MARCHF4, MARCHF7, MARVELD3, MAST3, MAT1A, MATCAP1, MBD3L1, MBOAT1, MBTPS1, MC1R, MCC, MCHR1, MCM3AP, MCM5, MCM7, MCOLN2, MDGA1, MDN1, MEAK7, MED12, MED16, MED9, MEFV, MEGF11, MEGF6, MELK, MEN1, MEP1A, MEPCE, METTL22, METTL2A, METTL4, MEX3C, MFHAS1, MFSD6L, MGAT1, MGAT5B, MGME1, MIA2, MIB2, MICAL2, MIDEAS, MIEF2, MINAR1, MINDY1, MINK1, MLC1, MLKL, MLST8, MLXIPL, MMP14, MMP17, MMP19, MMP25, MMP9, MMRN2, MMS19, MOB3C, MOCOS, MOCS3, MON1A, MORN4, MPHOSPH10, MPHOSPH8, MPND, MPP2, MPP3, MPPE1, MPPED1, MPRIP, MRC2, MRGPRX2, MRM3, MRNIP, MROH6, MROH7, MRPL23, MRPL28, MRPL41, MRPL9, MRPS10, MRPS9, MSH3, MST1, MST1R, MT4, MTG2, MTHFD1, MTMR11, MTMR4, MTNAP1, MTOR, MTRF1L, MTRR, MUC2, MUC20, MUC4, MUC5B, MUC6, MVD, MYBL2, MYBPC2, MYH13, MYH14, MYH3, MYH7, MYH7B, MYLK2, MYMK, MYO18A, MYO18B, MYO1C, MYO7B, MYO9B, MYOM2, MYOM3, MYOZ3, MYPN, MYRIP, MYT1L, N4BP3, NAA38, NAA60, NACAD, NAGA, NAGPA, NAP1L5, NAPRT, NARF, NAV2, NAXE, NBEAL2, NCAN, NCAPD2, NCOR2, NCR1, NDC80, NDUFA11, NDUFB7, NEB, NECAB3, NECTIN1, NEFM, NEO1, NFATC1, NFKB2, NHERF4, NIBAN1, NIBAN2, NIBAN3, NIPAL4, NISCH, NKAIN4, NKTR, NLGN2, NLRC4, NLRC5, NLRP12, NLRP13, NLRP2, NLRP3, NLRP4, NLRP5, NLRP6, NLRP7, NLRP8, NLRP9, NLRX1, NMRAL1, NMT1, NMUR2, NOA1, NOC2L, NOD1, NOD2, NOLC1, NOP14, NOP53, NOP56, NOS2, NOTCH3, NPAS1, NPAS2, NPC1, NPC1L1, NPEPL1, NPHS1, NPHS2, NPTX1, NPY, NQO2, NR1H3, NR1I2, NRCAM, NRP2, NSD1, NSUN4, NTN1, NTRK1, NTRK2, NUB1, NUBP2, NUDCD3, NUDT22, NUMA1, NUP153, NUP155, NUP160, NUP188, NUP210, NUP214, NUP43, NWD1, NYAP1, OAF, OAS1, OAS3, OASL, OBSCN, OBSL1, OCA2, ODAD1, ODF1, ODF2, ODF4, OGDH, OGFOD2, OGFOD3, OLFM1, OLFM2, OLFML2A, OPLAH, OPN1LW, OPN4, OPRD1, OPTN, OR10A6, OR10G3, OR10S1, OR11L1, OR13G1, OR13H1, OR14A16, OR1B1, OR1I1, OR1M1, OR2AE1, OR2B11, OR2C1, OR2D2, OR2K2, OR4A5, OR4C11, OR4C16, OR4K1, OR4K2, OR4X1, OR51B2, OR51B5, OR51F1, OR51I1, OR52B4, OR52R1, OR56A4, OR5B17, OR5B3, OR5F1, OR5H14, OR5I1, OR5M10, OR5T2, OR6K6, OR6N1, OR6S1, OR7A17, OR7G1, OR7G3, OR8D1, OR8U3, ORAI1, OSBP2, OSBPL11, OSCAR, OTOGL, OTOP1, OTOP3, OTUD6B, OVGP1, OXA1L, OXER1, P2RY13, P2RY2, PADI4, PAG1, PAIP2B, PALD1, PALM, PALMD, PAPLN, PAQR9, PARP10, PARP4, PARS2, PASK, PATL2, PATZ1, PAX2, PAX9, PAXIP1, PBXIP1, PCARE, PCDH12, PCDHAC1, PCDHB16, PCDHB8, PCDHGA1, PCDHGA8, PCDHGB4, PCDHGC3, PCDHGC4, PCK2, PCNT, PCNX1, PCNX3, PCSK6, PCSK7, PCSK9, PCTP, PDE2A, PDE6A, PDE6C, PDE9A, PDGFA, PDHA1, PDIA2, PDK2, PDLIM2, PDLIM4, PDLIM7, PDZD2, PEAR1, PEMT, PER1, PEX10, PEX11G, PFAS, PFKP, PGAM5, PGAP2, PGAP6, PGLS, PGLYRP2, PHACTR4, PHC1, PHETA2, PHF14, PHKG1, PHLDB3, PHRF1, PHTF2, PHYHIP, PI4KB, PIAS4, PIEZO1, PIEZO2, PIGC, PIGF, PIGZ, PIH1D1, PIK3AP1, PIK3CD, PIK3CG, PIK3R2, PIKFYVE, PIM3, PIP4K2B, PITPNM1, PKD1, PKD1L2, PKMYT1, PKNOX1, PKP3, PLA2G3, PLA2G4D, PLA2G6, PLAT, PLCB3, PLCD3, PLEC, PLEKHG1, PLEKHG2, PLEKHG6, PLEKHH1, PLEKHH2, PLEKHN1, PLIN1, PLIN3, PLIN4, PLOD2, PLPP7, PLSCR3, PLXNA1, PLXNB1, PLXNB2, PLXNC1, PLXND1, PML, PMS2, PNLIPRP3, PNMA8A, PNO1, PNPLA2, PNPLA5, PNPLA7, PODN, POLD1, POLE, POLH, POLQ, POLR2E, POLR2I, POLR3B, POLRMT, POM121L12, POMGNT2, POR, PPAN-P2RY11, PPFIA1, PPFIA3, PPFIBP2, PPL, PPM1M, PPP1R21, PPP1R26, PPP1R36, PPP1R3G, PPP5C, PPP6R1, PPP6R2, PPRC1, PRAME, PRF1, PRG2, PRICKLE2, PRICKLE4, PRIMA1, PRKAR1B, PRKCB, PRKCG, PRKD2, PRMT2, PRMT2IP, PRMT7, PRNP, PROC, PRODH, PROKR2, PROZ, PRPF8, PRPH2, PRR5, PRR5L, PRRC2B, PRRT2, PRSS38, PRSS53, PRSS57, PRUNE1, PRUNE2, PRX, PSAPL1, PSCA, PSEN2, PSMA4, PSMC6, PSMD12, PSMD13, PSMD5, PSMD8, PSPH, PTCH2, PTDSS2, PTGDS, PTGES2, PTH2R, PTPN12, PTPN21, PTPN23, PTPN5, PTPRF, PTPRN2, PTPRS, PTPRU, PTX4, PUDP, PUM1, PXK, PXYLP1, PYROXD1, PYY, R3HCC1, R3HCC1L, RAB11FIP3, RAB38, RABEP1, RABL6, RAD21L1, RAD50, RADIL, RAMP1, RAPGEF1, RAPGEF3, RAPSN, RARA, RASA3, RASGRF2, RASGRP2, RASSF7, RAVER1, RBBP6, RBM15, RBM19, RBM27, RBM28, RBM34, RBM47, RBMS2, RBMXL2, RBMXL3, RCBTB1, RECK, REM1, REP15, RERE, RESF1, REST, RET, RFWD3, RFX5, RFX8, RGL3, RGMA, RGS3, RHBDF2, RHBDL2, RHO, RHOD, RHPN2, RIBC2, RIC8A, RIF1, RILPL1, RIN3, RIPK4, RIPOR3, RIT1, RMI1, RNF123, RNF213, RNF40, RNH1, ROBO3, ROR1, ROR2, RP1L1, RPA1, RPGRIP1, RPH3AL, RPP38, RPS16, RPS2, RPS20, RPS25, RPS26, RPS4X, RPS5, RPS6, RPS6KA1, RPS6KA2, RPS6KC1, RPTOR, RRAS, RRBP1, RREB1, RRM1, RRP12, RRP7A, RSAD1, RSF1, RSL24D1, RTL1, RTL4, RTL8B, RTP2, RTP4, RUBCN, RUFY1, RUFY4, RUSC2, RUVBL2, RYR1, RYR3, S100Z, SACK1D, SACK1H, SACS, SALL2, SALL4, SAMD15, SAMD5, SARDH, SARM1, SART1, SAXO4, SAXO5, SBK2, SBNO2, SBSPON, SCAMP4, SCAP, SCARF1, SCN10A, SCN5A, SCNN1B, SCRIB, SCRN2, SCUBE2, SDCCAG8, SDHA, SDK1, SDK2, SDR39U1, SEC14L4, SEC14L5, SEC14L6, SEC16A, SEMA4B, SEMA5A, SEMA6C, SEMA7A, SENP5, SERPINA7, SERPINB7, SERPINB8, SERPINF1, SERPING1, SERTAD3, SETD1B, SETDB2, SEZ6L, SF3B2, SFI1, SFTPC, SFXN4, SGO2, SH2B1, SH2D2A, SH2D3C, SH2D7, SH3BP2, SH3BP4, SH3RF2, SH3TC1, SH3TC2, SHD, SHISAL1, SHMT1, SIGIRR, SIGLEC11, SIGLEC16, SIM2, SIRAL2, SIRT7, SIX5, SIX6, SKIL, SLC12A5, SLC12A7, SLC12A8, SLC13A3, SLC13A4, SLC15A3, SLC15A4, SLC16A13, SLC16A3, SLC17A9, SLC18A3, SLC1A7, SLC22A12, SLC22A15, SLC22A16, SLC22A7, SLC24A4, SLC25A10, SLC25A19, SLC25A5, SLC27A2, SLC27A4, SLC28A1, SLC2A1, SLC2A4, SLC2A4RG, SLC30A9, SLC34A1, SLC34A2, SLC35C1, SLC35G2, SLC35G6, SLC38A12, SLC38A2, SLC38A8, SLC39A12, SLC39A13, SLC39A4, SLC41A3, SLC45A1, SLC45A4, SLC4A3, SLC52A1, SLC52A3, SLC5A11, SLC5A6, SLC7A10, SLC7A3, SLC7A6OS, SLC7A7, SLC8A2, SLC9A4, SLCO2A1, SLCO2B1, SLCO4A1, SLCO5A1, SLF2, SLFNL1, SLIT3, SLK, SMARCA4, SMARCA5, SMG6, SMG8, SMIM29, SMOX, SMR3B, SMTN, SMTNL1, SMTNL2, SMYD3, SMYD4, SNAI1, SNAI3, SNAPC4, SNED1, SNN, SNRPD3, SNX19, SNX29, SNX8, SOHLH1, SOX21, SP2, SPAG1, SPATA13, SPATA2, SPATA20, SPATA31E1, SPATA33, SPECC1, SPECC1L, SPEG, SPG7, SPHK2, SPMIP8, SPOCD1, SPOUT1, SPRYD4, SPTA1, SPTAN1, SPTB, SPTBN4, SPTBN5, SQSTM1, SRA1, SRARP, SRRM2, SRRM4, SRRT, SRSF2, SSC5D, SSH1, SSTR5, ST14, ST6GAL2, STAB1, STAB2, STAP2, STARD13, STEAP3, STEEP1, STK10, STK17A, STK31, STXBP2, SULT2B1, SUMF1, SUN1, SUPT16H, SUPT5H, SUPT6H, SUPT7L, SV2C, SVEP1, SVIL, SWAP70, SYK, SYN2, SYNE1, SYNE2, SYNE3, SYNE4, SYNGR4, SYNJ2, SYNM, SYT11, SYT15, SYT3, SYT8, SYTL1, SYTL3, SYVN1, TACC2, TACC3, TAF1B, TAF1C, TAF3, TAF4B, TAGLN, TAL1, TAMM41, TANC1, TAOK1, TAPBPL, TAS1R2, TAS2R42, TASL, TASOR, TASOR2, TBC1D1, TBC1D16, TBC1D2, TBC1D25, TBC1D8, TBCC, TBCD, TBL2, TBL3, TBX2, TBX4, TBX6, TBXA2R, TCF25, TECR, TECTA, TEDC1, TEKT3, TEKTL1, TELO2, TENM2, TENT5B, TENT5D, TESK1, TET1, TFB1M, TFE3, TFIP11, TFR2, TGFBR3, TGFBRAP1, TGM5, TGM6, TGS1, THAP4, THEMIS2, THRAP3, THSD7B, THUMPD3, TIAM2, TIGD2, TIMELESS, TIRAP, TJAP1, TJP2, TJP3, TK1, TKFC, TLDC2, TLE6, TLR3, TMA16, TMC3, TMC4, TMC6, TMC8, TMCC2, TMCO4, TMCO6, TMED10, TMED2, TMED4, TMEM101, TMEM119, TMEM132A, TMEM132D, TMEM143, TMEM177, TMEM184A, TMEM198, TMEM201, TMEM25, TMEM270, TMEM35B, TMEM38B, TMEM44, TMEM51, TMEM61, TMEM9, TMEM91, TMEM94, TMIGD2, TMPRSS12, TMPRSS13, TMPRSS3, TMPRSS5, TMPRSS9, TMUB2, TNFAIP3, TNFRSF10D, TNFRSF11A, TNFRSF13B, TNFRSF17, TNFRSF19, TNFRSF1A, TNFRSF1B, TNFSF12, TNFSF14, TNFSF15, TNIP2, TNK1, TNKS, TNN, TNRC18, TOB1, TOGARAM2, TONSL, TOP1MT, TOP6BL, TOPORS, TOR2A, TOR3A, TP53, TP53BP1, TP73, TPD52L3, TPO, TPPP, TPSG1, TRAF7, TRAFD1, TRAP1, TRAPPC9, TRARG1, TRDN, TREX1, TRH, TRIM2, TRIM22, TRIM3, TRIM34, TRIM56, TRIM66, TRIM69, TRIM72, TRIO, TRIOBP, TRIP10, TRIT1, TRMO, TRNAU1AP, TRPC6, TRPM2, TRPM4, TRPM5, TRPV1, TRRAP, TSC2, TSC22D1, TSC22D4, TSEN15, TSKU, TSPAN32, TSSC4, TTC16, TTC27, TTC3, TTC39A, TTF2, TTI2, TTLL1, TTLL3, TTLL4, TTLL8, TTLL9, TTN, TTYH1, TTYH2, TUBGCP3, TUBGCP6, TULP2, TULP4, TXNDC15, TXNRD2, TYK2, TYW2, UAP1L1, UBA2, UBASH3A, UBR4, UBR7, UBXN6, UCK1, UCMA, UCN3, UCP2, UFSP1, UHRF1, ULK1, ULK2, ULK3, ULK4, UMODL1, UNC13A, UNC13D, UNKL, UPK3A, URB1, URGCP, USE1, USH1G, USHBP1, USO1, USP10, USP2, USP20, USP26, USP29, USP33, USP36, USP44, USP45, USP48, USP49, USP53, USP8, UVSSA, VASH2, VAV2, VCAN, VCF1, VEZT, VMA12, VNN1, VPS18, VPS50, VPS9D1, VSIG10L, VTN, VWA3B, VWF, WDFY4, WDR1, WDR13, WDR18, WDR25, WDR36, WDR38, WDR43, WDR62, WDR73, WDR81, WDR86, WDR87, WDR91, WDR93, WFDC1, WHRN, WIPF1, WNK1, WNK2, WNT10B, WWC1, WWP2, XAB2, XAF1, XIRP1, XIRP2, XKR9, XPC, XRCC1, XRCC6, XYLT2, YEATS4, YIF1B, ZACN, ZAN, ZBED4, ZBTB38, ZBTB40, ZBTB42, ZBTB46, ZBTB49, ZBTB7B, ZC3H15, ZC3H3, ZC3H7B, ZC3HAV1, ZCCHC14, ZEB1, ZFAND5, ZFAT, ZFHX3, ZFP36L2, ZFP41, ZFP62, ZFP90, ZFP91, ZFPM1, ZFR2, ZFTRAF1, ZFYVE16, ZFYVE26, ZFYVE28, ZGPAT, ZHX2, ZIK1, ZMYM1, ZMYM5, ZNF10, ZNF133, ZNF142, ZNF143, ZNF16, ZNF180, ZNF185, ZNF205, ZNF208, ZNF214, ZNF215, ZNF227, ZNF229, ZNF239, ZNF280A, ZNF283, ZNF319, ZNF324, ZNF333, ZNF358, ZNF382, ZNF384, ZNF397, ZNF407, ZNF41, ZNF423, ZNF425, ZNF454, ZNF469, ZNF480, ZNF497, ZNF500, ZNF507, ZNF512B, ZNF530, ZNF534, ZNF543, ZNF567, ZNF568, ZNF57, ZNF574, ZNF579, ZNF598, ZNF606, ZNF607, ZNF623, ZNF627, ZNF628, ZNF639, ZNF646, ZNF667, ZNF668, ZNF671, ZNF681, ZNF687, ZNF695, ZNF7, ZNF701, ZNF71, ZNF713, ZNF714, ZNF716, ZNF737, ZNF74, ZNF774, ZNF777, ZNF778, ZNF8, ZNF804A, ZNF831, ZNF862, ZNF880, ZNRF4, ZP3, ZSCAN18, ZSCAN21, ZSCAN5C, ZXDC, ZZEF1
Column: pone.0101412.s007.xls-Blood-Unnamed_3
Caption: at a depth of 20 reads per SNV (all these SNVs are supplied in **file S1**)  Tables containing all tissue-specific SNVs from individual C.(XLS)  Click here for additional data file

Paper: PMC4077829 (part 5 of 15)
